Paper: PMC9715909
Source: Rummagene, which extracts columns of genes from supplementary tables. Genes are given as human symbols even where the study used another organism, and not in the table's order.

Column: 12672_2022_596_MOESM2_ESM.docx-0-cuprotosis-related_genes
Caption: Additional file2 (DOCX 11 KB)
Genes (19): PDHA1, DBT, LIAS, LIPT2, DLAT, GLS, CDKN2A, LIPT1, ATP7A, ATP7B, FDX1, SLC31A1, NLRP3, GCSH, DLD, DLST, NFE2L2, PDHB, MTF1

Column: 12672_2022_596_MOESM1_ESM.docx-1-gene
Caption: Additional file1 (DOCX 145 KB)
Genes (590): KRT24, KIAA1755, SPAG17, ARHGAP24, FGFR1, GLI2, REG4, CHI3L2, ADGRG3, KRT75, ANKRD29, KLK11, IL7R, FDCSP, TNXB, COL17A1, CD48, PGLYRP3, ISL1, KANK4, PCDH7, MEOX1, HTRA4, PLAAT2, CCL21, MT1H, TREM1, TACR2, PTPRR, CLEC1A, FNDC1, SFRP1, CNN1, TPSB2, KLK13, CAVIN1, SLAMF1, GPAT3, CST6, CYP1A2, FN1, KRT6A, MT1A, KRT4, AXL, KRT6C, KRTAP5-8, IGFBP6, IL11, VSNL1, ZP1, TMEM145, APCDD1L, CTSE, CA4, HES6, PNCK, ITLN1, SLC7A11, GALNT17, SBSN, TEKT5, DIO3, TUBB6, CNTNAP2, CRISPLD2, ABCC9, RNF186, TPSD1, KRT79, MS4A8, CYP4F8, ALB, ITPKA, PPFIBP2, HTR3A, CECR2, PDE1A, CCER2, DCN, RGS2, FAP, SERPINB7, PI16, HPCA, BARX2, PPP2R2C, S100A7, PDLIM3, CD1C, GBP6, RASSF9, LAMA3, COPZ2, CYP4F12, SLC10A1, ACTA2, CAVIN2, CLDN10, GFPT2, RAET1L, HPGD, AHNAK2, PTGFR, BNC1, KRT84, KRT6B, GPX3, MYH11, NPR1, CLSTN2, ZNF334, GCNA, CD244, SFRP2, SLC22A3, SLC16A1, ALX1, ECM1, SLC2A3, IL1RAP, CPXM2, PAX5, CAV2, ITGA5, SLC6A14, HNF1B, CDX2, PLN, CORO6, CD180, RGMA, ASPG, ENDOU, ACOX2, MUC4, ADAMTSL4, TPM2, PCOLCE2, MSC, ELF5, GAS2, CSF3, CCL20, CYP3A5, TRPS1, CYP4Z1, LGR5, HKDC1, LGALS7B, TBX1, CGA, TM4SF1, MALL, PAQR6, SPRR1B, TMEM163, CASQ2, CLIC3, HSPA4L, KCNH4, G0S2, CIMIP2C, CXCL13, TOX3, PI15, NUDT11, TNC, CEMIP, ARSI, SLC38A4, SERPINB2, NT5E, KLK10, FLNC, CRTAC1, GPC2, GDF7, PDCD1LG2, FGFBP1, SRCIN1, DUSP15, HOXB6, ID4, NGF, NRG1, CALML3, STAP1, KIF1A, SULT1E1, GRAMD2A, CRYAB, FGFBP2, CAPN9, DNASE1L3, NNAT, HS6ST3, CCDC198, TCAP, CDH26, MEX3A, CD109, TSPAN8, FOSL1, VAT1L, EPS8L3, CEACAM7, HSPB7, GZMA, ARSJ, CNTN1, SPRR2G, TM4SF19, SYNC, CPA4, XPNPEP2, NTN1, GAS6, DSC2, IL37, CXCL12, SLC10A6, BDKRB2, TRIM31, STEAP4, S100A3, ALDH1L2, HMGA2, HOXD11, EPGN, PM20D1, MYL9, IGF2BP2, RHBG, PID1, KRT5, KRT31, F2RL2, MEDAG, SHISAL1, HGF, PACRG, TAC1, FAM3D, IGFL2, SMOC2, SLURP1, NUAK2, PCSK9, CD22, BHMT, DSG3, TGM1, DACT3, INSYN1, LAMC2, CD37, PDE10A, DIRAS3, SULT2B1, B4GALNT4, FOXD1, GJA5, CTSG, VNN1, SYT12, RGS20, SPRR2E, CASQ1, IL20RB, CCBE1, CYP2C9, CSDC2, GKN1, PTGDR2, NNMT, THBS1, NHERF4, MOXD1, FAM180A, NHLH1, CHRDL2, HEPACAM2, CGB5, TNNI2, PVALB, TGFBI, TBX4, PPP1R1B, CMKLR2, MYLK, MFAP4, CACNA1D, PKP1, MUC16, OVGP1, TUBAL3, CAV1, SPINK4, CCN5, TENT5B, GZMB, PRR16, GDA, KCNMB1, MT2A, CRH, NOD2, CIDEC, CD8B, CRABP1, KRT1, IL36RN, HEPHL1, PI3, FAM227A, SLC47A1, LRRC38, CD79A, DPP4, PLA2G2F, WDFY4, KCNJ5, CD177, MFAP5, NPIPB15, ACSBG1, SIGLEC6, LRTM1, TCHH, KLK5, CGB8, CD52, GATA5, SPRR2D, CCL24, FBN2, CEACAM21, P2RY1, ANXA1, FOXI1, SLC2A4, ODAPH, EREG, TESC, SERPINE2, ANGPTL1, SYNM, ZBED2, FOXN4, LAIR2, ASB5, VASH2, SGCA, FHL1, PPP1R14C, CLCF1, RAB26, S100A10, HDC, KRTAP2-3, CILP, OGN, FCER2, CCDC188, ALPK2, GLYATL2, SPRR2A, DHRS9, GEM, SORBS1, TMEM178A, TBC1D3L, GPR68, TBX3, ACKR1, TGFB2, SRPX, PCP2, SYNPO2, OMD, CDA, CTSV, CXCL5, RBP1, SOST, SH3GL3, ADAM23, MMRN1, FOXC2, TENM2, MMP9, SCEL, C11orf96, SPRR2F, NOG, GALNT5, SPP1, GJB2, AREG, F10, ACSM6, FGF7, CMA1, LGI2, SBK1, TTC9B, BDKRB1, RHOD, RFLNA, SEMG1, HMGCS2, TAGLN, CSPG4, TRH, VPREB3, ASB2, TLR10, SAXO5, SH2D5, ZNF737, ABCA10, CES1, CCL19, DAB1, SERPINB13, LRFN2, MT1M, ANPEP, HRH3, DSC3, IRF8, OSMR, EMP1, PLD4, PSG4, DKK1, CCDC8, JAM3, CTXND1, EMX2, PTGIS, NID2, CPXM1, MSRB3, SEMA3A, B3GAT1, SPON1, RHCG, SERPINB4, HOXB3, CCDC190, TNIP3, ALDH1A2, UGT1A1, DSP, RAMP1, ZNF114, TMEM45A, CFAP251, LTO1, NIBAN1, CYP2C8, RHOH, LTF, AARD, ELOVL4, SLC5A1, CLDN6, ATP1A4, SERPINB3, ERN2, C6orf15, CST4, PILRB, MOGAT2, ADAMTSL1, MELTF, TLL1, ENPP1, EFEMP1, HAND1, LMCD1, SPHK1, HOXB5, MSLN, BCHE, C2orf66, SLC14A1, SHD, HPSE2, HSD11B1, KRT14, S100A2, SNX31, LRRC4, KRT16, COL21A1, TWIST2, KLK6, MYBPH, FGF2, ARHGEF4, ANKRD1, BTBD16, MT1E, AQP5, MT1G, PRR36, KRT34, TTLL3, SUGCT, PTHLH, TNFAIP6, HSD17B2, GAST, IL33R, PITX1, BCL2A1, SFRP4, HDAC9, NR4A3, NXPH3, KRTAP5-9, ACP5, P2RX1, PLIN5, PPM1N, ABI3BP, TIPE3, ADAMTS15, FBN1, WNT11, SPINK6, CCR2, CCN3, SNAP91, VNN2, ECRG4, VWA5B1, SDR16C5, KRTAP5-10, DPT, F13A1, MUC2, UGT2B28, AOC2, TCL1A, PDLIM4, GYPC, ANXA3, DES, PCP4, RNASE7, ACTC1, BPIFB1, IL1R2, IL6, TPSAB1, CLC, CR2, PAPPA, FST, ACTG2, NCR3, LAMA1, KIF26A, COMP, YJEFN3, ITGB3, PPBP, CD79B, SOX7, RTL9, F3, PTX3, TLX1, OTOF, GSTM2, TNFRSF11B, PTGDS, CDO1, TMEM74B, NTRK2, AOX1, LMOD1, CPA3, HSPB6, CCDC80, SPOCD1
